Paper: PMC13094488
Gene lists read by software from the paper's tables and supplementary files (Rummagene). Names were converted to human gene symbols, whatever the organism studied; row order is not kept.

Column: mmc3.xls-Supplementary_Table_S1_The_list-Unnamed_1
Genes (339): TBX3, FNTB, FBN3, ISM1, ATP4B, THOC6, NR2F1, KIF22, ADAM23, TRIB1, CCN1, IER5, ADRB2, GCG, HSPH1, DUSP10, CEBPA, RET, HSPB1, NPM3, PLAT, DENND10, ADAMTS15, BCHE, SHOX2, RFX2, LANCL3, CSRP2, YBX2, PCP4, TRIM9, SESN2, ADAMTS4, DBX2, SLC2A5, DMPK, GOLGA7B, SQSTM1, MAPT, GPA33, SLC5A6, DRAP1, ACVR1C, DYNLRB2, PSMC3, FBXO32, NDRG2, UGT1A6, DNAJA4, ERFE, TMEM107, HACD1, FN1, PPP4R4, XIRP1, PANX2, VWC2, TTC9B, LTF, RBP4, PSMD3, CHRND, CTSL, EIF4E3, CHRM1, SMARCD2, DRG2, KCTD4, SEMA3C, EGLN3, CREB5, NMRAL1, RAB38, TSEN15, CHMP4C, BBS5, RFX4, KLF4, VGLL2, ASTN2, HBP1, ECM1, STAC, ANKRD1, PI15, SLITRK4, FAM131C, LMBR1L, CYP27A1, ACTC1, NFE2L1, ZDHHC2, SLC15A2, AREG, LRRC8E, SLC25A25, ARG2, CACNA2D1, TPM1, LGR5, COL3A1, YPEL4, ZC3HC1, FOXJ1, ZNF367, HMOX2, COMP, STMN1, PPM1M, SLC22A3, ATF3, FBN2, TSPO, FAM180B, NECTIN1, CTSD, ACKR3, MYOD1, MMP1, RNF181, KCTD15, MPP3, LEPR, DNAJB4, METTL21C, SCIN, PCK1, CCDC110, CNKSR2, DAPK2, RRAD, PENK, EGR1, IL6R, UCHL1, NETO2, TNNT2, PNCK, PLPPR2, MAL2, PRKRA, PCDH15, COL1A2, CKAP2, EHD4, GDNF, MCM2, GYS2, PSME4, ITGB1BP2, DLK1, SLPI, FGF7, FMO3, BPHL, ICA1, TGFB2, TMEM145, LY96, IL15, ASNS, MMP17, PON1, GABRG1, FGFR4, SERHL2, TTC29, METTL26, NRM, TPPP3, KIF2C, MGAT4C, DNAJB5, ARL6IP4, CPEB1, PVALB, TOP2A, KIF23, TPPP2, MGST1, MAP1LC3C, CASQ1, PTPRD, SLC38A1, ELAVL2, STARD4, DEPP1, RPL27, SLITRK6, HAPLN2, PLPP2, TRPM3, ZSCAN26, LOXL1, STK33, CCDC160, RMC1, BAMBI, DEF8, APLN, DNAJA1, TMEM205, LMNB1, MPV17L2, SPIN2B, TEF, RNF128, TPM4, ACSL4, MTMR14, RCAN1, SLC46A3, HOXA10, PSMC4, ENAH, PPARGC1A, SPAG11B, GINS1, ASNSD1, PRXL2B, B4GALT1, CNKSR3, SKA1, MRLN, RTKN2, GYPA, SERPINE1, P4HB, ZNF462, SERTM2, NQO1, CST6, WNT2, LINGO1, KIF20A, AZIN1, SLC35G2, IFRD1, DIAPH3, SDR9C7, ATP5MG, STC2, PRKAG2, CAMK1G, SLC43A2, NSFL1C, CLBA1, GALR1, LIPE, S100A8, CKS2, EIF2B3, FANK1, CREM, KASH5, RHBDD3, LYPD1, GRM2, TTC7A, CCL19, PPP1R3C, CNN1, TPPP, TUBB2B, SERTM1, KLHL23, SCNN1A, NPLOC4, MET, RDH10, MINAR1, PTGER3, MBOAT2, SLC45A4, PLIN1, ME1, THY1, TNIK, C1QTNF3, GDAP1, ACTRT3, LCA5L, HSH2D, PSORS1C2, PAX3, SLC13A1, HIKESHI, EGR2, DPCD, WNT16, FGF6, MAPRE1, FOSB, PSMA7, PEG10, GLIPR2, CDK5RAP3, COL1A1, ANKRD37, FFAR4, SLN, PIGS, LTBR, S100A12, CIDEC, HAL, HECTD2, SLC20A1, SCRT1, SLC7A8, LIMK1, DTL, TMEM254, H2AX, PELI3, EXD1, ELL3, LHX8, NOG, LMNB2, OTOR, MYC, CP, CLDN22, SNCG, CHAD, CKAP4, PRR5L, HBE1, SHCBP1, ESM1, CHRM4, KCNJ16, MYMK, FMO1, MYL4, PIMREG, TECTB, HMGN1
